Paper: PMC9712691
Gene lists read by software from the paper's tables and supplementary files (Rummagene). Names were converted to human gene symbols, whatever the organism studied; row order is not kept.

Column: 41598_2022_25103_MOESM2_ESM.docx-0-Gene_Symbol
Caption: Supplementary Tables
Genes (61): LAMB4 PHLDB2 CARD18 IL33 RTN1 HBA2 MUC22 PRRX1 SORCS2 SLC15A1 CREB5 FCGR2B ATF3 LOX CRTAC1 SLITRK5 DDIT4 PLA2G4E GPT GFPT2 APOBEC3A_B C8orf82 LYPD2 C1orf216 LIPK ATP13A5 FOSB JUN CPA3 RGS20 MAMDC2 ARHGAP39 ADTRP PTPRD TNNT3 CAPN6 CRIP1 DNAJB5 GLDC PSCA APOBEC3A GEM LRRC14 OXGR1 P2RY13 MARCO FOS DZIP1 RECQL4 TMEM35A ARNT2 BASP1 CLEC4F TPPP3 GNA14 CX3CR1 PNLIPRP3 IFNE MYO1B CRYM IRAG2

Column: 41598_2022_25103_MOESM2_ESM.docx-1-Gene_Symbol
Caption: Supplementary Tables
Genes (109): CARD18 IER5L OXGR1 EVA1B B3GAT2 ID3 IGFBP3 KREMEN2 CPA3 RRAD TMEM45A COLEC12 MMP17 PDXP LRRC7 TYMP C1orf216 DZIP1 TPPP3 SBSPON SEMA3B GLDC RNASE7 FSTL4 FAM25A ANK1 MTUS2 GFPT2 THBS2 DDIT4 GGT1 RPL39L TPSD1 DNAJB5 SUSD2 MASP2 PDGFD AGMAT TNFRSF18 CRYM MAMDC2 HOMER3 PGBD5 NEXMIF TINAGL1 PRR7 AMOT LRRC14 CAPN6 CLEC4F STXBP6 FETUB SLC15A1 TFAP2E RECQL4 CHST6 PTGER1 NICOL1 SHF ALDOA TMEM238 MARCO HES5 TNFRSF12A IRAG2 MMP9 ALCAM SLC10A5 CDKN1C CFTR PI3 ABHD8 FAM131C ID1 RASL12 TPSAB1 SLC26A2 FRAS1 GCHFR CDH16 GGTLC1 GGTLC2 EPOP FSCN1 OASL ICAM5 ARL2BP PDE1A ZNF467 COL16A1 PRRX2 TMEM158 IRX4 FGF14 CIB2 C8orf82 CFD SORCS2 PNLIPRP3 TSPAN12 DPYSL3 FABP12 ANGPTL4 SLC2A12 RNF152 CTXN1 FBXO2 SLITRK5 NRARP

Column: 41598_2022_25103_MOESM2_ESM.docx-2-Gene_Symbol
Caption: Supplementary Tables
Genes (453): GREM1 C1S GPR65 LAMB4 ETV7 SERPINB4 FFAR2 ZNF727 FAM181B NRP2 PARP15 MLF1 KLHL6 MS4A2 MESP1 YDJC PTPRZ1 AMPD3 RTN1 IL21R TENT5C CA2 RDH16 GTF2H2C SPSB3 CHST6 PPP1R16A SRXN1 RUNX2 CXCL9 SLCO2B1 SNX31 TNFSF18 ADAT3 LRRC20 CCDC107 COL12A1 VSIG2 FBXL15 EGR2 OASL CD28 ANTKMT TSHZ2 NBEA BST2 ABCG1 KLRD1 COL8A1 TPGS1 PLD4 PLAC8 CLEC11A CEP19 MROH6 DYNAP MXRA8 ARNT2 FJX1 ZNF358 NLRC3 FCGR2B CRACR2A FMO3 NKX2-8 GCOM1 KPRP DUOXA2 RFTN2 ZNF865 DNAJB5 MYL9 EPSTI1 OXGR1 INAFM1 ABCA12 LCE3A PTGS2 SFTA2 BIRC3 CYP2F1 AMN NEXN HDC LRFN2 PLA2G4D ADAD2 SPATA31H1 ITK NR4A1 MAP1B ADAP1 RASL12 NUDT3 KIFC2 CCDC74A PHLDB2 TAGLN ATP13A2 TMEM238 LMTK1 TMEM217 ZNF837 CX3CR1 ALCAM TSPAN12 CLIC4 UFSP1 HPDL RILP AKAP12 CAPN6 SLC35F3 SYNGR3 MEX3D FBP1 SYNPO2 NOG FAM107A FGF22 NEFH PDLIM4 CNTNAP3 GCNT1 CARD18 FAM180A SMIM22 GBP5 SIX5 MYH11 FZD8 NPIPB4 WNT10B GPR174 TXNDC5 RHOF SPATC1L ITGAL ZNF414 JAK3 CTU1 FBXO39 THOC3 ZFHX4 RAB5IF DNPH1 ARHGAP39 SIRPA AIFM2 PTHLH NUDT8 DZIP1 PIK3R3 ELOVL7 KCP CRIP1 ACTG2 PRR22 IFI44 PRR15 IRAG1 PNLIPRP3 ADAM11 DES IKZF3 FTH1 DUSP23 DBNDD2 CAPN15 HAL BCAS1 SKAP1 LGALS2 DHRS13 GJA3 RASGRP1 MCRIP2 CLDN17 CLEC2D PDE6A CREB5 IL18RAP DDIT4 OAS2 MTHFS CCDC85B PTPRQ CUZD1 CRYM ARHGAP33 PWWP2B GRAP2 UBE2S KLK1 ARC THSD7B IGF2BP3 VSIR DMRTA2 UBALD1 SCAND1 TESPA1 GUCY1A1 POMC HMCN1 DKK1 WNT7A ZNF628 METRN SCX GNA14 WASHC1 SERPINB3 LOX CPA6 IFI44L FZD4 BMERB1 CEL SLC26A9 PDE1A APOBEC3A FLNC RGCC MSRB3 GABRB2 GLTPD2 TNNT3 BCL2L15 RND1 CFH MUC5B LAMA5 CEMIP ZDHHC1 FAM3D CHRDL1 ZFPM1 PEG3 PPDPF CITED4 RECQL4 GFPT2 MGAT2 CDH20 AURKC FOSB AQP5 MYADM CD22 APOBEC3A_B IGFBP6 CSF3R PODXL2 CDC42EP3 GYPC P2RY13 PRSS36 MARCO MAMDC2 GEM DDX60L GABRA4 CDH26 CTSC COMTD1 EML3 HK2 IGFBP2 MYLK SLC7A2 MMRN1 LGALS3 RGS20 SLC34A3 STRA6 JUND GADD45G CPS1 TPM2 DDX60 ENDOG TBKBP1 SDF2L1 ATAD3C CAVIN3 KLK6 SLITRK5 EREG ACOT4 FIGN IL36G GLDC GSDMA FAM171A2 PORCN RTP4 GET4 SULT1B1 C8orf82 TPM1 AADACL2 FGFBP3 SORCS2 FYB1 ATP13A5 EDA2R NOXA1 DRC11 LYPD5 CFAP410 FOS METTL27 CPA3 RNF225 STUB1 CHADL FERMT2 FN1 CCND2 EGR1 PDE7B SPAG4 CALD1 ZNF219 DMRT3 COL6A3 SYT8 LMOD1 ZNF286A TMEM200B CACNA1C LRRC14 REX1BD PALM PRUNE2 IRAG2 MC5R TMEM178B GGT1 TMEM45A BASP1 TPPP3 CLMB HDGFL3 GLUL DCST1 THEMIS CDH17 ARL2BP HEPHL1 TJP2 MYO1B SUSD2 SLC15A1 IDO1 PSCA THBS2 CRACR2B RUFY4 DDR2 CLDN23 THY1 SLC49A3 ETNK2 MAPK8IP1 KLF2 METTL24 SLAMF6 GPT KCNK13 ST8SIA1 LYPD2 CEBPD FADD MRPL41 SLC33A2 CLEC18B NR1D1 WNK3 RCOR2 GMDS IL7R TFAP2E PRRX1 HES4 CLEC7A PDF TTC39B PRRT4 NXPH3 HBA2 WFDC12 RNF103-CHMP3 ITGA1 QPCT MSR1 SEMA3C SMAD9 PGBD5 ALKBH7 PLA2G4E C1orf216 LAMP3 EDN3 SPON2 PRR7 GTF2H2 ADTRP OSBP2 TDRD6 LCE3E NPPC CD36 CLEC4F IL33 KLK7 KRT1 THSD7A SAMSN1 CXCL10 NRG4 PTPRD ACTA2 CRIP2 MIB2 TMEM63C MUC20 MMP12 IFIT3 JUN GRPEL2 TRIM22 S100A6 FMO2 FAM20A CRTAC1 PGM5 H1-10 ALOXE3 RNF224 TNNI2 IFIT1 LIPK NKD2 C1orf53 MUC22 FABP12 SCGB1A1 CST6 TMEM160 SYTL2 OBSCN

Column: 41598_2022_25103_MOESM2_ESM.docx-3-Gene_Symbol
Caption: Supplementary Tables
Genes (136): CAPN6 CPA3 CDH16 KCNMA1 RDH16 C1orf216 APBA2 TPPP3 BASP1 CSF1R PKIG KRT1 CIB2 ADGRL3 LRFN2 ENPP2 ATP13A5 ATF3 CLDN23 COL4A6 TNNT3 CACNA1G EPOP HMGA2 GNA14 CEMIP TPPP TMEM35A NR4A1 STRA6 PFN2 CRYM HBA2 FGFBP3 C8orf82 CLEC4F PTPRD HUNK PHLDB2 EREG EPPK1 PTPRZ1 MYO1B ANKS1B PNLIPRP3 TMEM38A GFPT2 NRP2 RASL12 NRCAM RTN1 CYP2W1 SYT7 GSDME CREB5 NEFM LRRC7 RND3 LIPK SLC15A1 SDK2 PLA2G4E ID4 JUN WNT10B LRRC14 DEPTOR SEMA3C CTNNAL1 MARCO THBS2 PSCA AQP5 HK2 F3 REEP1 PTHLH SORCS2 SLITRK5 PDLIM3 CYP2F1 ARHGAP39 IL33 CFAP251 EGR2 CDH17 FFAR4 FCGR2B SERPINB9 MUC22 ENAH HAL DDIT4 APOBEC3A OXGR1 CRTAC1 PGBD5 LAMB4 CX3CR1 LIPG NEFL FCGR2A KLK1 DPYSL3 KRT16 SLC6A4 PTGS2 DNAJB5 GLDC IRAG2 PRRX1 PARVB LY6K ARNT2 CRIP1 SERPINE1 FOSB DZIP1 MNDA LYPD2 STARD4 ADTRP MAMDC2 GGT1 FOS RGS20 SIDT1 CARD18 APOBEC3A_B P2RY13 FIGN SNTB1 KRT6C LRRC8E RECQL4 MMP12

Column: 41598_2022_25103_MOESM2_ESM.docx-4-Gene_Symbol
Caption: Supplementary Tables
Genes (303): ABI3BP FAM20C LTB CYP24A1 RDH5 LRRK2 SRXN1 TTYH3 SPINDOC NYAP1 NRARP NEXMIF HES5 CLIC2 EPHB2 ZNF555 SBSPON GOLGA8B HMOX1 DNAJB5 ZNF467 ETV4 RGS20 P2RX7 NXPH3 TYMP LRRC7 C9orf152 CDH22 CDH16 CPA3 CEBPB ARL4D CMYA5 ADCY5 OXGR1 KEL CLEC4F ENTREP1 DMRT3 SRRM3 TMEM47 PHLDB2 STRADB SPTLC3 DPYSL3 NELL2 IGSF11 STBD1 ARC NAALADL2 OCEL1 GIPR B3GAT2 RUFY4 TFAP2E EREG FSTL4 DRC11 KRTAP3-2 ALDOA C1orf216 CD22 SORCS2 HYAL1 GGT1 LMTK3 TRIB2 SLC15A3 EDN3 SLCO2B1 FGD2 FETUB CCR2 ISM1 FGF14 FABP12 GFPT2 PDXP MARCKSL1 TSPAN12 CLCN4 PDGFD KIF21A RND3 LCE3A SEMA3B SPON2 FBXO2 KCNK13 MMP12 EEF1A2 RNASE7 KREMEN2 SLC7A4 ISYNA1 C8orf82 ABCG1 STING1 MAMDC2 IRX4 CDKN1C CRISP2 CDH17 TPSAB1 CDH26 HAPLN3 WFDC12 DKK2 TMEM9 ARL2BP HBB RPL39L PDE1A MTHFD1L ADM2 FOSB RTN1 VCAM1 SLC26A2 SPACA6 SLC15A1 DEPTOR HBEGF ID1 CRLF1 TPSB2 KLHDC7B TMEM132A REN ACP7 GPT FSCN1 LYPD5 NOG COL21A1 CRYM DLX5 GLDC CPNE7 ZNF701 GPR137B CIB2 ALCAM EPOP MSRB1 AGTRAP GUCY1A2 FAM229B CD1C SELENOM TPSD1 FAM131C KCNE3 TMEM238 APLN SLC68A1 PI3 SLC4A3 TINAGL1 UBE2S AGMAT MROH8 LARP6 MAPK12 PHLDA2 MTUS2 FRAS1 LMCD1 CBARP PLA2G4E GCHFR SLITRK5 PRR7 LIPK TNFSF9 PNLIPRP3 XCR1 TGFA CX3CR1 TSPAN4 PRRX2 ID3 FCGR2B ABHD8 SLC2A12 KRT16 GPRIN1 FAM171A1 TMEM91 CPED1 THBS2 TMEM63C KLK1 CLEC5A C1QTNF12 CEBPD EVA1B IGF2BP3 C1S GALR2 JCHAIN SYNPO KCNMA1 SLC15A2 DUOXA2 FAM180A AMOT SERPINB12 SUSD2 PTPRZ1 KIF3C PMEPA1 ICAM5 GLIS2 LORICRIN FLG2 IER5L COLEC12 CTSC KLB CDR2L FLNC MUC22 CRISP3 CHRNA5 OSBP2 SHF CSF2RB FAM89A LRRC14 RASL12 HOMER3 DDAH2 PGBD5 ABTB1 PDE3A SEC14L2 C2orf92 WNT10B CYP2F1 DDIT4 ATP10A FOSL1 DNASE1L3 APOBEC3A SRCIN1 MISP CAPN6 PDE6A KCTD17 TMEM158 STRA6 TNFRSF18 APOBEC3A_B KRT14 TNFRSF12A SLC16A2 IGFBP3 DTX4 RRAD DZIP1 SIRPA SPRR2G C1R STXBP6 NRG4 OASL ETNK2 PALM LCE3E CFD MMP17 CHST6 MARCO IRAG2 MMP9 EFHD2 SEMA6B DUOX2 GNA14 THEMIS2 ETV7 BFSP1 CTNNAL1 CFTR NICOL1 IL1B IL33 MASP2 TMEM45A SLC10A5 SLC35E4 MAPK8IP2 RECQL4 HLA-B KRTDAP IFITM1 PEG3 ALDH1A1 NPAS1 QPCT RNF152

Column: 41598_2022_25103_MOESM2_ESM.docx-5-Gene_Symbol
Caption: Supplementary Tables
Genes (271): APOE CDH16 MLF1 PALM KLHDC7B LAMA2 GLIS2 ANGPTL4 NGFR GCNT1 NICOL1 PDXP ATP13A5 MYH13 NXPH4 TPSB2 ALOX15 TMEM238 FGF14 EEF1A2 CIDEA VSIG8 RGS20 FETUB GYS2 RNF152 SUSD2 RBP1 PLTP CEBPB CRABP2 SEZ6L2 CIB2 TMEM45A SFRP1 SPMIP8 SLC12A8 HES5 STBD1 CCR2 THBS2 B3GAT2 SHF MAMDC2 JMJD7 DRC11 CFD SIRPA RPL39L C2orf92 TRMT9B AMOT FRAS1 SBSPON IRX4 TNFRSF18 PIK3CG SLC35E4 SIDT1 CFTR LORICRIN CCER2 GCHFR GUCY1A2 SLC26A2 STRA6 KREMEN2 NYAP1 C1QTNF12 DCN COL13A1 IGFBP3 GGT1 NINJ1 DZIP1 MASP2 AGMAT SAMD9 PRRX2 KCNMA1 ID3 FAM131C IRAG2 NELL2 KRT1 MTUS2 LTB CEBPD SNX31 CRISP3 RDH16 SLC8A1 ARL4D RRAD TSPAN10 MMP17 ABCA7 DPYSL3 ICAM5 PTPRU ANKRD36B CRYM CPNE4 PAX1 CHST6 IER5L TPSD1 SLC15A1 ANKRD36C HEPH POU3F1 MMP9 AK1 HSH2D EVA1B PTGER3 CCDC127 SLFN12L DDIT4 TFAP2E MARCO PNLIPRP3 PTAFR NEXMIF GFPT2 TINAGL1 PRR7 BMAL1 SLAMF6 EDN1 PANX2 TGFB1 CBARP SLC16A3 COL21A1 B3GALT5 MFSD6L NCALD CPNE7 COLEC12 TSPAN12 ASGR1 PROB1 XCR1 RSKR CARD18 ALDH1L2 FSTL4 PDE1A CPA3 MYOZ1 RECQL4 ABHD8 STXBP6 ARL2BP TMEM158 TCN1 PI3 SMTNL2 PDGFD H1-2 RUFY4 TPSAB1 NPW LARP6 C20orf204 ALDOA KRT16 TPM2 DNASE1L2 TTN RARRES2 ACSM3 PHLDB2 SLC2A12 FSCN1 MAPK8IP2 OASL SORCS2 THEMIS2 NEFL FBXO2 OXGR1 CRLF1 C1orf216 SPAG4 RAB17 ISYNA1 HOMER3 TMEM176A HNMT SLC2A6 RNASE7 PTGER1 SDSL ZNF467 YOD1 GPR153 FAM25A SLITRK5 SLC45A4 FCGR2B GPRIN3 CHI3L1 ANKS1B WNT10B TLR6 SFXN5 SEMA3B SRXN1 DNAJB5 C12orf56 DDAH2 GLDC CX3CR1 DRAP1 CFAP91 SLC10A5 ABCG1 CTU1 NEFM KRTDAP ID1 SLC7A4 SYT7 LRRC14 TYMP AKR1B10 LRFN4 ALCAM TSPAN4 RASL12 WTIP CDK14 PDF SYT12 ANKRD36 CLEC4F LRRC7 AQP5 RHOBTB3 PGBD5 ENPP2 SLC60A1 LDHD CDKN1C HAPLN3 TMEM38A ARC CAPN6 DUSP2 PLCB1 NRARP SH2B2 PLA2G4D SLC5A10 LCE3A EPOP PGF DLX3 COL16A1 SLC29A4 C8orf82 ABCA6 GPR75 TNFRSF12A FABP12 TPPP3 ANK1 QPCT GPR160
